Paper: PMC11856007
Source: Rummagene, which extracts columns of genes from supplementary tables. Genes are given as human symbols even where the study used another organism, and not in the table's order.

Column: jco-43-840.nxml-TABLE_A4-Gene
Genes (10): ADM ANGPTL4 BNIP3L CA9 DDIT4 NDRG1 PDK1 RPLP0 SLC2A3 VEGFA
